Paper: PMC12607430
Gene lists read by software from the paper's tables and supplementary files (Rummagene). Names were converted to human gene symbols, whatever the organism studied; row order is not kept.

Column: ijms-26-10261.nxml-Table_2-Gene
Genes (15): AOAH APP AURKC CHST1 GALNT2 MBD1 OR5A2 PTPN14 SALL3 SBF2 SLC25A2 SLC26A9 SLC2A9 SOX30 TK1
